Paper: PMC8746464
Source: Rummagene, which extracts columns of genes from supplementary tables. Genes are given as human symbols even where the study used another organism, and not in the table's order.

Column: molecules-27-00214.nxml--ID
Caption: C1 was tentatively identified as the mono-benzofurazan derivative of TATB (Figure 1, bottom, and **Table 1**)  TATB and photo-transformation products detected in this study. Compounds C4, C5, and C6 were only detected in samples irradiated with UV lightTATBC1C2C3C4C5C6
Genes (5): C2, C3, C4A, C5, C6
